Paper: PMC5133372
Gene lists read by software from the paper's tables and supplementary files (Rummagene). Names were converted to human gene symbols, whatever the organism studied; row order is not kept.

Column: emm2016125a.nxml--Gene_name
Caption: the manufacturer's protocols. Aliquots of a master mix containing all reaction components and primers (**Table 1**)  Primers for determining expression levels of TFAP2C, TGFBR1 and EMT-related genesTFAP2CTGFBR1GAPDHCDH1FN1VIM
Genes (6): CDH1, FN1, GAPDH, TFAP2C, TGFBR1, VIM
